Paper: PMC11443296
Gene lists read by software from the paper's tables and supplementary files (Rummagene). Names were converted to human gene symbols, whatever the organism studied; row order is not kept.

Column: ap-25-4-456.nxml-Table_1-Gene_ID
Genes (8): TP53, INS, ACTB, IL6, IL1B, TNF, ALB, AKT1

Column: ap-25-4-456.nxml-Table_2-Targets
Genes (5): ACTB, ALB, TP53, INS, AKT1
